Gene lists read by software from the paper's tables and supplementary files (Rummagene). Names were converted to human gene symbols, whatever the organism studied; row order is not kept.

Genes (6): C2 C3 C4A C5 C6 C7
Column: v1.xml-Table_2-No; v1.xml-Table_3-Compounds

Paper: PMC13566589
